Paper: PMC12510128
Gene lists read by software from the paper's tables and supplementary files (Rummagene). Names were converted to human gene symbols, whatever the organism studied; row order is not kept.

Column: APJCP-26-7-2511.nxml-Table_1-Gene_target_s
Genes (12): FBXL2 FOXF2 RCN2 APC2 CTNND1 NKD2 APC DACH1 DKK1 AXIN2 LATS2 SFRP1

Column: APJCP-26-7-2511.nxml-Table_2-Name
Genes (14): CREBBP ESR1 CCND1 SOCS7 NF1 PIK3CA SOCS6 ACVR1C SMAD4 EP300 NECAP1 NRAS MBTD1 CREB1

Column: APJCP-26-7-2511.nxml-Table_3-CREBBP
Genes (5): PIK3CA CREBBP CREB1 NRAS ESR1

Column: APJCP-26-7-2511.nxml-Table_4-Motif
Genes (6): MBTD1 CREBBP NRAS EP300 NECAP1 SOCS6
